Source: Rummagene, which extracts columns of genes from supplementary tables. Genes are given as human symbols even where the study used another organism, and not in the table's order.

Genes (10): CXCR4 P2RY8 CXCR5 CNR2 S1PR1 GPR132 CXCR3 GPR183 CCR7 S1PR3
Column: 13578_2025_Article_1398.nxml-Table_1-GPCRs

Paper: PMC12042570
